Paper: PMC9773885
Gene lists read by software from the paper's tables and supplementary files (Rummagene). Names were converted to human gene symbols, whatever the organism studied; row order is not kept.

Column: Table2.docx-0-Coefficientsa
Caption: Click here for additional data file
Genes (40): CD151 CD37 CD53 CD63 CD81 CD82 CD9 PLLP PRPH2 ROM1 TM4SF1 TM4SF18 TM4SF19 TM4SF20 TM4SF4 TMEM47 TSPAN1 TSPAN10 TSPAN11 TSPAN12 TSPAN13 TSPAN14 TSPAN15 TSPAN16 TSPAN17 TSPAN18 TSPAN19 TSPAN2 TSPAN3 TSPAN31 TSPAN32 TSPAN33 TSPAN4 TSPAN5 TSPAN6 TSPAN7 TSPAN8 TSPAN9 UPK1A UPK1B

Column: Table2.docx-1-Supplementary_Table_3_Co-expression_genes_of_TM4SFs
Caption: Click here for additional data file
Genes (41): CD151 CD37 CD53 CD63 CD81 CD82 CD9 PLLP PRPH2 ROM1 TM4SF1 TM4SF18 TM4SF19 TM4SF20 TM4SF4 TM4SF5 TMEM47 TSPAN1 TSPAN10 TSPAN11 TSPAN12 TSPAN13 TSPAN14 TSPAN15 TSPAN16 TSPAN17 TSPAN18 TSPAN19 TSPAN2 TSPAN3 TSPAN31 TSPAN32 TSPAN33 TSPAN4 TSPAN5 TSPAN6 TSPAN7 TSPAN8 TSPAN9 UPK1A UPK1B

Column: Table2.docx-1-Supplementary_Table_3_Co-expression_genes_of_TM4SFs_1
Caption: Click here for additional data file
Genes (32): C11orf21 CALM2 CALML5 CMTM6 CYB561 DOCK2 FAM167A FGB GNG11 GPR68 ITGA1 KDR LLGL1 LRRC1 LRRIQ1 MEF2A NPC2 OAZ2 PCNX3 RNF157 SASH3 SCAP SEMA3C SH3GL1 SLIT3 SNPH SSBP4 TMBIM6 TMPRSS13 TOP2B YIPF3 ZNF599

Column: Table2.docx-1-Supplementary_Table_3_Co-expression_genes_of_TM4SFs_2
Caption: Click here for additional data file
Genes (37): ABCC1 ACKR3 ARHGAP4 CCL15 CDC37 CDC50A CHMP2A CPAMD8 CPE CREB3 FGG FRMD6 FZD4 GANAB GLG1 HCLS1 HTRA4 HYOU1 LRRC9 MEAF6 MRPS33 MYCT1 NKIRAS2 OR5K4 PDIA6 PITX2 PPIF PQBP1 SERTAD2 SLC35A2 SMAD9 SNAPC2 SP140 SPINT2 SUOX TM4SF1 ZNF446

Column: Table2.docx-1-Supplementary_Table_3_Co-expression_genes_of_TM4SFs_3
Caption: Click here for additional data file
Genes (33): ANKH ATXN7L3B CABLES1 CALCRL CD48 DPP3 DSEL ERBB2 FLT1 GPR108 HMGB1 HSPA5 KCNG2 MTCH1 OS9 PDIA6 PODNL1 POFUT4 RAB34 RAPGEF1 RASAL3 TAF10 TCF7L1 TM4SF4 TMEM259 TMEM42 TMEM59 TSPY1 UBAP2 WAS WDR83 WFDC11 YPEL5

Column: Table2.docx-1-Supplementary_Table_3_Co-expression_genes_of_TM4SFs_4
Caption: Click here for additional data file
Genes (33): ABCC1 ACTR1A AFAP1L1 ANXA2 ARMCX3 BIN2 BMP4 BTK CAB39 CERS5 CHIT1 CT47A7 DCAF11 DEF6 DUSP15 ETFBKMT FBXO17 HDAC1 HYOU1 ITPRID2 JAZF1 KDR LAPTM4A MXRA8 PDCL PPP2R2B RNF103 RNF181 SCAMP4 SLC16A13 VANGL2 WBP1 ZNF385C

Column: Table2.docx-1-Supplementary_Table_3_Co-expression_genes_of_TM4SFs_5
Caption: Click here for additional data file
Genes (36): ABHD17B ATP10B ATP6V0D2 BTK CALML3 EML3 FLT1 FSCN1 GALNT18 GNA14 HOXA13 KHDRBS1 KRTAP4-16 LMBRD1 LOXL4 MXRA7 MYCT1 NBL1 OTUB1 PDCL PGLYRP3 PPIF PRDM11 PRRG1 PSMB1 RAI14 RALY SCAP SCIMP SDR39U1 SERINC1 SORBS2 SPTBN4 SURF4 TNS4 ZAP70

Column: Table2.docx-1-Supplementary_Table_3_Co-expression_genes_of_TM4SFs_6
Caption: Click here for additional data file
Genes (32): AAMP ADGRL3 ARCN1 ARHGAP30 CCDC12 CDH5 CTDSP1 FBLIM1 GAMT GM2A GNA14 GRK5 HNRNPA0 KLK15 KRTCAP2 LAPTM5 LDB2 LRCH1 LRRC27 MAP4K3 MLEC MRFAP1L1 MYL12B PARVG RANBP3 SEMA3F SOWAHA TMEM184B TMEM248 TNFRSF21 TRIM50 XAGE1B

Column: Table2.docx-1-Supplementary_Table_3_Co-expression_genes_of_TM4SFs_7
Caption: Click here for additional data file
Genes (36): ABHD2 ACAT1 ARHGAP21 ARHGAP30 C19orf53 CADM1 CAPNS2 CASD1 CDH5 CLBA1 COL4A2 COPZ1 F2RL1 FAM241A FGA HPDL IRF8 LCA5 MAP3K11 MAPK4 MEP1A MTCL2 NELFB OCIAD1 PDIA4 PNPLA2 POFUT1 POLR2C PSTPIP1 SAMTOR SDF4 SPOCK2 TGM1 TNFSF10 XAGE1A YKT6

Column: Table2.docx-1-Supplementary_Table_3_Co-expression_genes_of_TM4SFs_8
Caption: Click here for additional data file
Genes (36): ACTBL2 ADD1 ATF7 C6orf89 CFTR CNTN6 CSPG4 ELAVL1 EMCN FGR FHL1 GC HSP90B1 IKZF1 KAZN KCNJ1 KRT16 LDAF1 LSR LTBP4 MKS1 MOAP1 NCKAP1L NPY4R NSFL1C PDGFD RBM15B RRAS2 SFTPA2 TMEM219 TPM4 TRPC4AP TSC22D1 USP11 VDAC3 VPS16

Column: Table2.docx-1-Supplementary_Table_3_Co-expression_genes_of_TM4SFs_9
Caption: Click here for additional data file
Genes (32): BAIAP2 BCL7C C1GALT1C1 CALR CPN1 CRYAB CYP27A1 EBF4 EFEMP2 EXT2 FEZ1 FOXE1 GPKOW IL16 INTS14 ISOC1 KAT7 LDB2 MACC1 MAF1 PARVG PHF10 PRKCI RAB11FIP4 ROBO4 S1PR4 SCN2B SLC6A15 TCAF2 TGFBR2 TSR2 TTC39C

Column: Table2.docx-1-Supplementary_Table_3_Co-expression_genes_of_TM4SFs_10
Caption: Click here for additional data file
Genes (36): ADGRL4 AIMP2 ARHGAP28 B3GAT3 CDC37 CDIPT CFHR2 DLG2 EEF2KMT F2RL1 GFUS GP1BB GPSM3 HSF1 HSPA5 ITGAX KLC2 LYPD3 MACO1 MAGT1 MOB4 NCS1 NOTCH1 PEX11A PIK3R3 PXDN RAET1E RUNDC1 SASH3 SPTB SSX2IP TAX1BP3 TOP2B TSPYL4 WAS ZSCAN2
